Gene lists read by software from the paper's tables and supplementary files (Rummagene). Names were converted to human gene symbols, whatever the organism studied; row order is not kept.

Genes (5): ATP8A2 FYCO1 PIDD1 TALDO1 XCR1
Column: CAC2-41-349-s002.xlsx-Table_S2-Unnamed_7; CAC2-41-349-s002.xlsx-Table_S3-Unnamed_1
Caption: we merged the two sets of SNPs and ultimately identified 426 COVID‐19‐SNPs (Supplementary Table **S1**)  Supporting Information  Click here for additional data file

Genes (13): CCR2 CCR5 CCR9 CD151 CEND1 CRIPTO FYCO1 GATD1 IFITM3 LZTFL1 NBEAL2 PIDD1 RPLP2
Column: CAC2-41-349-s002.xlsx-Table_S5-Unnamed_6; CAC2-41-349-s002.xlsx-Table_S6-Unnamed_1
Caption: we merged the two sets of SNPs and ultimately identified 426 COVID‐19‐SNPs (Supplementary Table **S1**)  Supporting Information  Click here for additional data file

Paper: PMC8014256
